Paper: PMC9556513
Source: Rummagene, which extracts columns of genes from supplementary tables. Genes are given as human symbols even where the study used another organism, and not in the table's order.

Column: 41598_2022_Article_21682.nxml--Biomarkers; 41598_2022_21682_MOESM5_ESM.docx-0-Unnamed_0; 41598_2022_21682_MOESM3_ESM.docx-0-Unnamed_0
Caption: that preoperative levels of pNF-H were significantly higher in PD patients compared with non-PD patients**1**  Logistic regression analysis for prediction of postoperative deliriumpNF-H2 − 13 − 2PAI-1MMP-9P-selectinPECAM-1IL-6
Genes (5): MMP9, PECAM1, SELP, SERPINE1, IL6
